Paper: PMC2367552
Gene lists read by software from the paper's tables and supplementary files (Rummagene). Names were converted to human gene symbols, whatever the organism studied; row order is not kept.

Column: 1753-6561-1-S1-S53-S1.doc-0-Gene
Caption: genetic factors as in rheumatoid arthritis. In the analyses of gene expression data (Problem **1**)  Additional file 1Genome scan of gene expression data using MULTIC-IMPRINTING  Click here for file
Genes (58): ACOT9, ACP6, ACSM3, AGFG1, ALDH9A1, ALG6, ARHGAP6, ARL2BP, BUB1B, CCL4, CD9, CDC42EP4, CDH1, CHST11, CYB561D2, DDX5, DPH2, EFEMP2, EGR2, EIF1AY, ETNK1, FOXG1, GCA, GDE1, HIRA, INPP5A, ITGB7, KDM6A, KIF23, LGALS9, LIN7C, LRRC32, MED13, NCR3, NFIB, NFYA, NUDC, OAS3, PCYT1A, PDIA3, PHTF1, PIM1, RAB31, RERE, SCML1, SEC61B, SGPP1, SLC22A5, SLC25A32, SNAPC4, SPINT1, TNFRSF10B, UIMC1, VBP1, VEGFD, YAF2, YWHAQ, ZNF224
